Gene lists read by software from the paper's tables and supplementary files (Rummagene). Names were converted to human gene symbols, whatever the organism studied; row order is not kept.

Genes (24): CARF, CDKN2B, CELSR2, FES, FURIN, GFOD1, GGCX, ICA1L, JCAD, KCNE2, LIPA, MAT2A, MIA3, MRPS6, NBEAL1, PDGFD, PHACTR1, PSRC1, SLC5A3, SORT1, TBC1D7, TWIST1, VAMP5, VAMP8
Column: v1.xml-Table_1-CandidatecasualCAD_gene

Genes (18): ABHD2, ARNT, ARVCF, ATP5MC1, CAMK1D, CNNM2, DHX58, EIF2B2, FCHO1, LIPA, NT5C2, PDGFD, PLTP, PSME3IP1, REST, SCD, STAT2, THOC5
Column: v1.xml-Table_2-Candidatecausal_CADgene

Paper: PMC8847335
